Paper: PMC7487050
Source: Rummagene, which extracts columns of genes from supplementary tables. Genes are given as human symbols even where the study used another organism, and not in the table's order.

Column: v1.xml-Table_2-Metastasis_suppressor
Genes (11): TIMP4, MAP2K4, GAS1, TIMP3, MTBP, NDRG1, KDM1A, CADM1, BRMS1, LIFR, CST6

Column: v1.xml-Table_3-EMT-related_gene
Genes (48): WT1, EZH2, TWIST1, HDAC1, E2F1, RASSF1, CDKN1B, GREM1, CCN3, TP63, MUC1, SPARC, SKP2, YAP1, NME1, EPHA2, FOXO1, ZEB2, SREBF1, SIRT1, WNT5A, SUZ12, TCF3, PPARG, PRKCE, ETS2, TP73, NOTCH1, CDKN1A, GLI1, SNAI1, SPRY2, ZEB1, RUNX1, VEGFA, SNAI2, VIM, TGFB1, ECT2, KLF4, CDH1, RHOA, ILK, STAT3, KLF5, SALL4, CAV1, YWHAG
